Paper: PMC7988053 (part 2 of 3)
Source: Rummagene, which extracts columns of genes from supplementary tables. Genes are given as human symbols even where the study used another organism, and not in the table's order.

Column: 41598_2021_85812_MOESM13_ESM.xlsx-S22_42F_vs_LN_DE-Name
Caption: 16DCRPC, and identified genes that are upregulated or downregulated for these comparisons (Supplementary Tables **20**)  Supplementary Information 13
Genes (943): A2ML1, ABAT, ABCC4, ABCC5, ABCD1, ABCG1, ABCG4, ACAA2, ACADL, ACOT4, ACRBP, ACSL3, ACSL5, ACSM1, ACSM3, ACSS1, ACTL10, ADAM2, ADAM23, ADAM33, ADAMTS1, ADAP1, ADARB2, ADCY3, ADD2, ADD3, ADGRA2, ADGRB2, ADGRG6, ADGRL3, ADIRF, ADRA2A, ADRA2B, ADRA2C, AFF3, AGR2, AGT, AHNAK, AHNAK2, AIDA, AKR1D1, ALDH1A3, ALDH6A1, ALDH7A1, ALOX12B, ALPK2, AMER2, AMIGO2, AMPH, AMTN, AMY1A, AMY1C, AMY2A, AMY2B, ANK3, ANO5, ANO9, ANTXR1, APLP1, APOBEC3F, APOBEC3G, APOF, AQP3, AR, ARAP3, AREG, ARG2, ARHGAP10, ARHGAP31, ARHGEF25, ARMCX4, ARTN, ASAP2, ASCL1, ASCL2, ASPH, ASPHD2, ASRGL1, ASTN1, ATP11A, ATP12A, ATP1A3, ATP1B1, ATP1B2, ATP2A3, ATP2B1, ATP6AP2, ATP8A2, ATRAID, AZGP1, B4GALNT1, BAMBI, BANK1, BARX1, BATF3, BCHE, BCOR, BEX1, BEX5, BHLHA15, BMP2, BMP8B, BMPR1B, BRINP2, BRSK1, C1QL1, C1QL4, C1R, C1orf116, C2orf72, C3orf70, CA8, CA9, CAB39L, CALCRL, CAMK2N1, CAMKK2, CAPN5, CASP8, CBLC, CCDC141, CCDC152, CCDC169-SOHLH2, CCDC28B, CCDC74A, CCDC74B, CCDC80, CCDC85A, CCN2, CD200, CD27, CD40, CD70, CD99L2, CDH19, CDH2, CDH24, CDH3, CDK6, CDKN2A, CEBPD, CEND1, CENPV, CERCAM, CGB8, CHPT1, CHRD, CHRDL1, CHRNA2, CHRNA3, CHRNA4, CHST1, CHST13, CHST15, CHST2, CHSY3, CIB2, CIMAP1D, CIMIP2C, CLCA2, CLCNKA, CLCNKB, CLDN8, CLEC7A, CLGN, CNGB3, CNNM1, CNTN1, CNTN3, CNTN5, COL2A1, COL5A1, COLEC12, CORO1A, COX7B2, CPT1C, CRABP2, CRAT, CRIM1, CRISP3, CT45A2, CT45A5, CT45A6, CTAG1A, CTAG1B, CTAG2, CTNND2, CTSH, CTSO, CXXC4, CYBRD1, CYP11A1, CYP26B1, CYP4B1, CYP4Z1, CYP7A1, DCAF6, DDC, DDIT4L, DDOST, DDX3Y, DEF6, DENND1B, DENND2D, DEPTOR, DGLUCY, DHRS7, DKK3, DLG4, DLL1, DMBX1, DMKN, DNAJC1, DNAJC12, DNAJC15, DNAJC6, DNASE2B, DOK4, DPP10, DPP4, DPY19L1, DPYSL5, DSC1, DTX3, DYNLT2B, DZIP1, EBP, ECI2, EDA2R, EDN2, EFNA5, EFNB1, EFNB3, EFS, EGF, EGFL7, EGLN3, EIF1AY, ELF3, ELF5, ELFN2, ELL2, ELOVL5, ELOVL7, EMILIN3, EMX1, EN1, ENDOD1, ENHO, ENO2, EPHA2, EPHA3, EPHA6, EPPK1, ERO1B, ETNK2, ETV4, FADS6, FAM110B, FAM131C, FAM135B, FAM13C, FAM20C, FAM47E-STBD1, FAM50A, FAM50B, FAM78B, FBLN1, FBLN2, FBXL17, FBXO2, FBXO44, FCGRT, FEV, FFAR2, FGFR3, FIGN, FJX1, FKBP1A, FKBP1C, FKBP5, FLRT2, FLRT3, FLT1, FN1, FNDC4, FNDC5, FOXG1, FOXQ1, FSD1, FXYD5, FYRD1, FZD9, GAB3, GABRA3, GABRA5, GABRD, GALM, GALNT12, GALNT13, GALNT14, GALNT16, GALNT17, GALNT6, GASK1B, GBGT1, GC, GCNT1, GDI1, GGACT, GGCT, GGT1, GGTLC2, GJB6, GJC1, GLDC, GLI3, GLRB, GLT1D1, GLYATL1, GLYATL2, GNAI1, GNAO1, GNAQ, GNMT, GOLIM4, GPC1, GPC3, GPC4, GPC6, GPR158, GPR173, GPRIN2, GRB10, GREB1, GSTM1, GSTM2, GSTT2, GSTT2B, GUCY1A1, GUCY1B1, GULP1, H1-2, H2AC11, H2AC13, H2AC16, H2AC17, H2AC18, H2AC19, H2AC25, H2AC6, H2AC7, H2AC8, H2AJ, H2BC11, H2BC12, H2BC13, H2BC21, H2BC26, H2BC5, H3-7, H3C10, H3C12, H3C14, H3C15, H3C4, H3C6, H4C14, H4C15, H4C16, H4C8, H4C9, HACD3, HERC3, HES1, HES6, HES7, HGD, HLA-DQB1, HLA-DRA, HLA-DRB1, HLA-DRB5, HMGCS2, HMGN5, HOGA1, HOMER2, HPCAL4, HPSE, HR, HS6ST2, HSD3B1, HSP90B1, HSPA5, HSPB7, HTATIP2, HTR6, HTRA1, HUNK, ICAM5, ID2, IDH1, IFI27L2, IFI35, IFITM2, IGF1R, IGFBP3, IGFBP5, IGSF3, IKZF1, IL17C, INHA, INHBA, INPP4B, INSYN1, IQGAP2, IRF8, IRX3, IRX5, ISG20, ISYNA1, ITGB4, ITPRID2, KCNH3, KCNJ12, KCNJ3, KCNK1, KCNK5, KCNMA1, KCNN1, KCNN2, KCNQ1, KDM5D, KHDC1, KIAA0319, KIF16B, KIF19, KIF5A, KIRREL1, KIRREL2, KL, KLF15, KLF4, KLF5, KLF7, KLK2, KLK3, KRT14, KRT6A, KRT6B, KRT6C, LAMA3, LAMB1, LAPTM4A, LAPTM4B, LBR, LCK, LCNL1, LCP1, LDHB, LDHD, LDLRAD4, LDOC1, LGALS8, LGI3, LGR4, LIN7A, LINGO3, LITAF, LMO4, LMTK1, LONRF1, LPAR1, LPAR3, LPAR6, LPCAT2, LPL, LRIG1, LRP4, LRRC70, LRRC75B, LRRN1, LRRN2, LRRTM4, LTBP1, LTBP3, LTF, LY6H, LYPD6B, MAB21L4, MAF, MAGEA1, MAGEA10, MAGEA4, MAGEA9, MAGEA9B, MAGED4, MAGED4B, MAN1A2, MAN1C1, MAP9, MAPK13, MAPK6, MAPRE3, MARK1, MARVELD1, MAT1A, MATN2, MATN3, MBD3L2, MBD3L3, MBD3L4, MBD3L5, MBNL2, MBOAT1, MCCC2, MCTP2, MCUB, ME1, MERTK, MFSD6, MFSD6L, MGAT3, MICB, MINDY1, MIPEP, MLXIPL, MMD, MME, MMP16, MOGAT2, MOXD1, MPC2, MRAP2, MRC2, MRGPRF, MSMB, MT1G, MT3, MUC1, MUC3A, MYCBP2, MYL9, MYOZ1, MZB1, NAALADL2, NAV3, NCAM1, NCAM2, NCEH1, NECTIN3, NETO1, NEXMIF, NFASC, NHLRC1, NHS, NIBAN1, NIPSNAP3A, NKX2-1, NKX2-3, NKX3-1, NLRP1, NMB, NME7, NNMT, NOSTRIN, NOTUM, NOVA2, NPC1, NPM2, NPNT, NPR1, NPR2, NPTX2, NPY1R, NRG2, NRGN, NRIP1, NRP1, NRXN1, NRXN2, NT5C1A, NTF3, NUDT11, NUDT8, NUP93, NXF2, NXF2B, OBSL1, OCA2, OLIG2, OPRL1, OR2W3, OSBPL8, OTOP2, OTOP3, OTUD3, P2RX5, PABPC1L2A, PABPC1L2B, PAGE1, PALD1, PAM, PARM1, PARP10, PAX1, PAX7, PCDH11X, PCDH19, PCDH7, PCOLCE, PCOLCE2, PCSK1N, PDIA4, PDIA6, PDLIM5, PDZD4, PEG10, PEG3, PGC, PGM5, PHF11, PHF19, PHGR1, PIANP, PIEZO2, PIGT, PIGZ, PITX1, PKP1, PLA2G2A, PLA2G4E, PLA2G4F, PLAAT1, PLCH1, PLD5, PLEK2, PLK2, PLP2, PLPP1, PLPP2, PLPP4, PLPPR1, PLPPR3, PLXDC2, PLXNA3, PMEPA1, PMP22, PNLIP, PNLIPRP3, PNMA3, POGLUT2, PORCN, POU2AF2, PPP1R14C, PRAC1, PRAMEF13, PRDM13, PREX1, PRKACB, PROB1, PROCR, PRPF3, PRRT2, PRTFDC1, PRUNE2, PTCRA, PTGDS, PTGFR, PTPRM, PTPRZ1, PXDN, RAB33A, RAB39B, RAB3B, RAB3D, RAD21L1, RALYL, RANBP3L, RASSF3, RBM11, RBP7, RCN3, RCOR2, REEP1, REPS2, RETREG1, RFX6, RGL3, RGS11, RGS19, RGS2, RGS9, RHOB, RHOU, RIMS1, RIMS4, RIN2, RINL, RIPPLY3, RND3, RPP25, RSPO4, RTL5, RTN4RL1, RYR2, S100A10, S100A11, S100A14, S100A16, S1PR5, SACK1E, SAGE1, SALL1, SAMD13, SAMD9, SCCPDH, SCD5, SCNN1D, SDC1, SDC2, SDC4, SDCBP2, SEC24D, SEL1L3, SELENON, SELENOP, SEMA3F, SEMA5A, SEMA6B, SEMA6D, SEMG2, SEPTIN11, SERPINH1, SERPINI1, SFRP1, SFTPA1, SFTPA2, SGCE, SH2D2A, SH2D4A, SH2D7, SIX2, SIX3, SKAP1, SLC10A4, SLC10A7, SLC16A14, SLC18B1, SLC1A1, SLC1A4, SLC22A17, SLC22A3, SLC23A1, SLC24A3, SLC24A4, SLC25A43, SLC27A3, SLC27A6, SLC2A12, SLC2A3, SLC2A6, SLC30A2, SLC30A3, SLC35D1, SLC35F3, SLC38A4, SLC43A1, SLC44A1, SLC45A3, SLC4A11, SLC4A8, SLC5A8, SLC7A5, SLC8A3, SLCO3A1, SLFN13, SLIT3, SLITRK3, SLPI, SMARCA1, SMARCD3, SMIM3, SMOC2, SNAI2, SNPH, SNUPN, SOCS3, SOD3, SOHLH2, SORD, SORL1, SPATA31H1, SPDEF, SPEG, SPINK2, SPON2, SRPX, ST6GALNAC1, ST6GALNAC4, ST8SIA2, ST8SIA4, STAC, STAP2, STC1, STEAP1, STEAP1B, STEAP2, STK39, STX19, STX1B, STXBP5, STXBP5L, SULT4A1, SUSD1, SUSD4, SWAP70, SYCP3, SYT13, SYT4, TAFA5, TAOK3, TBL1Y, TBX10, TBX19, TBX20, TBXT, TCEAL2, TENM1, TENT5A, TEX15, TFPI, TFR2, TGFA, TGOLN2, THBD, THBS1, THRB, TIMP3, TIPE3, TJP1, TLL1, TM4SF1, TMC1, TMCC2, TMEFF2, TMEM121, TMEM158, TMEM200C, TMEM35B, TMEM38B, TMEM59L, TMEM74B, TMPRSS11E, TMPRSS2, TMSB4X, TMTC1, TNC, TNFAIP2, TNFAIP8, TNFRSF10D, TNFRSF18, TNFRSF19, TNFRSF25, TNS4, TP53I11, TPD52, TPD52L1, TRIB2, TRIM2, TRIM36, TRIM38, TRIM45, TRIM49D1, TRIM58, TRIM68, TRPC1, TRPM4, TRPM8, TSHZ3, TSKU, TSPAN6, TSPAN7, TTC13, TTC6, TTR, TTYH2, TUBA3D, UAP1, UBE2E1, UBE2L6, UGT2B17, UGT8, ULBP2, UNC13C, UNC5A, UNC5B, USH1C, USP9Y, UTRN, UTY, VASH1, VAX2, VCX, VCX3A, VCX3B, VCY, VCY1B, VIM, VSTM5, VTCN1, VWDE, VWF, WDR17, WDR72, WLS, WNT5A, WWTR1, XAGE1A, XAGE1B, XKR6, YBX2, ZBTB10, ZBTB16, ZFHX4, ZFP36L1, ZFP92, ZFY, ZNF253, ZNF385B, ZNF469, ZNF503, ZNF544, ZNF594, ZNF597, ZNF608, ZNF610, ZNF655, ZNF703, ZNF737, ZNF85, ZNF880, ZNF91, ZP1

Column: 41598_2021_85812_MOESM13_ESM.xlsx-S23_42D_vs_16D_DE-Ensembl_ID
Caption: 16DCRPC, and identified genes that are upregulated or downregulated for these comparisons (Supplementary Tables **20**)  Supplementary Information 13
Genes (594): A1CF, ABCB11, ABTB3, ACAA2, ACADL, ACOT4, ACSL3, ACSM1, ACTA2, ACTN2, ADAM2, ADAM7, ADAMTSL3, ADGRB2, ADGRL2, ADIRF, ADRA2A, ADRA2C, AFF2, AGR2, AHNAK, AHNAK2, AHR, AKT3, ALB, ALCAM, ALDH1A1, ALDH1A3, ALDH1L2, ALDH2, AMTN, ANKRD22, ANKRD29, ANKRD65, ANTXR1, APOBEC3B, APOD, APOF, AQP3, AR, ARG2, ARHGAP22, ARHGEF25, AS3MT, ASB11, ASPHD1, ASZ1, ATF7IP2, ATP11A, ATP1B1, AZGP1, B4GALNT1, BAG2, BCAM, BCAT1, BEND4, BEX1, BHLHA15, BHLHE41, BICD2, BMF, BMP2, BMP7, BMPR1B, C2CD4D, C2orf72, C8orf48, CA8, CACNA1H, CADM2, CALN1, CAMK2N1, CBLC, CCDC28B, CCDC74A, CCDC74B, CCN3, CCNJ, CCSER1, CD27, CD274, CD40, CD55, CD8A, CDC42EP1, CDH26, CDH7, CEBPD, CENPV, CFAP300, CFD, CHST10, CHST13, CHST2, CHSY3, CLEC7A, CNTN1, COL4A1, COL4A2, COL6A1, COL6A2, COLEC12, COX7B2, CR2, CSF1, CST3, CSTA, CTNND2, CTXN3, CUL4B, CUX2, CXCL13, CXXC4, CYFIP2, CYP1A1, CYP26B1, CYP3A5, CYP4X1, CYP4Z1, DAPK1, DCAF6, DDO, DDX3Y, DEF6, DHRS2, DHRS3, DHRS7, DIRAS2, DLX5, DMBX1, DMTN, DNAJC6, DNASE2B, DNER, DOK6, DPP10, DPYD, DPYSL2, DPYSL3, DSC1, DSEL, DTX3, DUSP2, DUSP4, DZIP1L, EBF1, ECHDC1, EDN2, EFNA5, EFNB2, EGF, EGLN3, EIF1AY, ELK3, ELL2, ELOVL2, ELOVL4, ELOVL5, EN1, ENHO, ENO2, EPDR1, EPHA2, EPHA3, EPHA4, ERBB2, ERICH2, ERVMER34-1, ETNPPL, EXO5, EYA4, FAM110C, FAM151A, FAM234B, FAM50B, FBLIM1, FBXL17, FBXO2, FCGRT, FEZF1, FGF18, FGFR3, FJX1, FKBP5, FLOT2, FMNL2, FMR1NB, FOXD3, FOXG1, FST, FXYD5, GABRA5, GALM, GALNT13, GALNT6, GAREM1, GAS1, GASK1B, GCG, GFRA1, GGT1, GGTLC2, GJB1, GLDC, GLYATL1, GMPR, GNAQ, GNMT, GOLGA8A, GOLGA8B, GPC3, GPR19, GPX8, GRIN2C, GRIN3A, GSTA1, GSTA2, GSTM2, GUCY1A1, GUCY1A2, GULP1, H1-2, H1-5, H2AC11, H2AC25, H2AC6, H2AJ, H2BC11, H2BC12, H2BC21, H2BC26, H2BC4, H2BC5, H3C14, H3C15, H3C4, H4C8, HCN1, HDGFL3, HERC6, HES6, HGD, HLA-A, HMGCS2, HMGN5, HMX1, HNF4G, HOMER2, HOXB7, HOXC12, HPGD, HS2ST1, HS3ST1, HS3ST4, HSPA2, HSPG2, HTATIP2, HTR2C, ID2, IFIT5, IGFBP5, IGSF21, INF2, IRX4, ISL1, ITGA5, ITPR2, ITPRIPL2, JAM3, KCND2, KCND3, KCNJ3, KCNK1, KCNMA1, KCNMB4, KCNQ2, KCNU1, KCTD8, KDM5D, KHDRBS2, KIAA0319, KIF5A, KIRREL1, KLHDC9, KLHL1, KLK2, KREMEN2, KRT6C, LAMB1, LDHD, LDLRAD4, LEF1, LGR4, LHFPL6, LINGO3, LOXL1, LPCAT4, LPL, LRAT, LRG1, LRRN1, LTBP1, LUZP2, LYPD6, LYPD6B, MAF, MAFB, MAGEA1, MAGEA10, MAGEC1, MAGEC2, MAN1A1, MAOA, MAP2, MAPK8IP2, MAPRE2, MARK1, MATK, MBOAT1, MBP, MCCC2, MCUB, MECOM, MEST, MET, MLLT3, MME, MORN3, MOXD1, MPC2, MRGPRF, MSI1, MSN, MYBPC1, MYL9, MZB1, NAA11, NDRG1, NECTIN3, NECTIN4, NFASC, NIBAN1, NKX2-1, NOSTRIN, NOTCH3, NPPC, NPR3, NR3C1, NR3C2, NRGN, NRXN3, NUDT11, NUDT8, NUP93, OAT, OBSL1, OLIG2, OPHN1, OPRK1, P2RX5, PAGE1, PAK5, PAM, PANX2, PARM1, PARP10, PARVA, PBX3, PCDH17, PCDHB10, PCDHB11, PCDHB12, PCDHB13, PCDHB14, PCDHB2, PCDHB5, PCDHB7, PCDHB8, PDGFD, PDGFRL, PEG10, PEX2, PGCKA1, PGM1, PHLDA1, PHLDA2, PHLDB2, PIP, PKIA, PLA1A, PLA2G4A, PLA2G4F, PLEKHA4, PLGLB1, PLGLB2, PLGRKT, PLOD2, PLPP1, PLPP2, PLPPR1, PLS1, PMAIP1, PNLIP, POU3F2, PPP1R14C, PRB3, PRDM13, PRKAA2, PRKACB, PRKCH, PRKG1, PROB1, PRPH, PRR15, PRR16, PRX, PTCRA, PTK7, PXDN, QSOX1, RAB36, RADX, RALYL, RASAL2, RBM11, RBMS1, RCAN3, RDH12, REEP1, RERG, RFX6, RGL3, RGS11, RGS2, RIMS1, RIMS3, RND3, RNF145, RRM1, RSPO4, S100A16, S100P, SAGE1, SALL1, SALL2, SAMD12, SAMD13, SCD5, SCNN1D, SCRN1, SDC1, SDR16C5, SEMA3G, SEMA6A, SERPIND1, SGCE, SH3BGRL, SH3GL2, SH3GLB1, SHISA2, SLC13A3, SLC1A1, SLC1A4, SLC26A3, SLC2A3, SLC35D1, SLC35F5, SLC38A4, SLC39A8, SLC43A1, SLC4A4, SLC52A3, SLC68A1, SLC7A8, SLC9A9, SLFN13, SLPI, SMARCD3, SMCO4, SMO, SNAI2, SNCG, SNTB1, SNUPN, SOCS2, SOD3, SORBS2, SORL1, SOX18, SP6, SPATA18, SPATA31H1, SPON2, SPRED1, SPRY1, SPSB1, SPTLC3, SQOR, SRPX, ST6GALNAC1, STAC, STK39, STOM, SULT4A1, SUSD1, TBL1Y, TBX20, TCEA3, TENM1, TENM2, TEX15, TFPI, TGFBR3L, THRSP, THSD7B, TLCD4, TLL1, TM4SF1, TMEFF2, TMSB10, TMTC1, TNC, TNFSF10, TNFSF15, TNRC18, TNS4, TOX3, TPBG, TPM2, TRIB2, TRIM47, TRIM49D1, TRPC1, TRPM4, TRPM8, TSPAN2, TSPAN7, TSPOAP1, TXLNB, UGT2B10, UGT2B11, UGT2B28, UGT2B7, ULBP3, UNC5A, USP9Y, VANGL2, VCX, VCX2, VCX3A, VCX3B, VCY, VCY1B, VGF, VWDE, WDR72, WLS, WNT5A, WNT7B, YBX2, ZC3H12A, ZC4H2, ZCCHC12, ZFP36L1, ZFP69, ZFY, ZIC3, ZIK1, ZNF208, ZNF22, ZNF253, ZNF257, ZNF300, ZNF354C, ZNF43, ZNF501, ZNF502, ZNF560, ZNF594, ZNF597, ZNF629, ZNF66, ZNF676, ZNF703, ZNF711, ZNF728, ZNF729, ZNF737, ZNF827, ZNF835, ZNF85, ZNF91, ZNF93, ZPLD1

Column: 41598_2021_85812_MOESM13_ESM.xlsx-S23_42D_vs_16D_DE-Name
Caption: 16DCRPC, and identified genes that are upregulated or downregulated for these comparisons (Supplementary Tables **20**)  Supplementary Information 13
Genes (605): A1CF, ABCB11, ABTB3, ACAA2, ACADL, ACOT4, ACSL3, ACSM1, ACTA2, ACTL10, ACTN2, ADAM2, ADAM7, ADAMTSL3, ADGRB2, ADGRL2, ADIRF, ADRA2A, ADRA2C, AFF2, AGR2, AHNAK, AHNAK2, AHR, AKT3, ALB, ALCAM, ALDH1A1, ALDH1A3, ALDH1L2, ALDH2, AMTN, ANKRD22, ANKRD29, ANKRD65, ANTXR1, APOBEC3B, APOD, APOF, AQP1, AQP3, AR, ARG2, ARHGAP22, ARHGEF25, AS3MT, ASB11, ASPHD1, ASZ1, ATF7IP2, ATP11A, ATP1B1, AZGP1, B4GALNT1, BAG2, BCAM, BCAT1, BEND4, BEX1, BHLHA15, BHLHE41, BICD2, BMF, BMP2, BMP7, BMPR1B, C2CD4D, C2orf72, C8orf48, CA8, CACNA1H, CADM2, CALN1, CAMK2N1, CBLC, CCDC28B, CCDC74A, CCDC74B, CCNJ, CCSER1, CD27, CD274, CD40, CD55, CD8A, CDC42EP1, CDH26, CDH7, CEBPD, CENPV, CFAP300, CFD, CHST10, CHST13, CHST2, CHSY3, CLEC7A, CNTN1, COL4A1, COL4A2, COL6A1, COL6A2, COLEC12, COX7B2, CR2, CSF1, CST3, CSTA, CT45A5, CTNND2, CTXN3, CUL4B, CUX2, CXCL13, CXXC4, CYFIP2, CYP1A1, CYP26B1, CYP3A5, CYP4X1, CYP4Z1, DAPK1, DCAF6, DDO, DDX3Y, DEF6, DHRS2, DHRS3, DHRS7, DIRAS2, DLX5, DMBX1, DMTN, DNAJC6, DNASE2B, DNER, DOK6, DPP10, DPYD, DPYSL2, DPYSL3, DSC1, DSEL, DTX3, DUSP2, DUSP4, DZIP1L, EBF1, ECHDC1, EDN2, EFNA5, EFNB2, EGF, EGLN3, EIF1AY, ELK3, ELL2, ELOVL2, ELOVL4, ELOVL5, EN1, ENHO, ENO2, EPDR1, EPHA2, EPHA3, EPHA4, EPPK1, ERBB2, ERICH2, ERVMER34-1, ETNPPL, EXO5, EYA4, FAM110C, FAM151A, FAM234B, FAM50B, FBLIM1, FBXL17, FBXO2, FCGRT, FEZF1, FGF18, FGFR3, FJX1, FKBP5, FLOT2, FMNL2, FMR1NB, FOXD3, FOXG1, FST, FXYD5, GABRA5, GALM, GALNT13, GALNT6, GAREM1, GAS1, GASK1B, GCG, GFRA1, GGT1, GGTLC2, GJB1, GLDC, GLYATL1, GMPR, GNAQ, GNMT, GOLGA8A, GOLGA8B, GPC3, GPR19, GPX8, GRIN2C, GRIN3A, GSTA1, GSTA2, GSTM2, GUCY1A1, GUCY1A2, GULP1, H1-2, H1-5, H2AC11, H2AC25, H2AC6, H2AJ, H2BC11, H2BC12, H2BC21, H2BC26, H2BC5, H3C10, H3C14, H3C15, H3C4, H4C14, H4C15, H4C8, HCN1, HDGFL3, HERC6, HES6, HGD, HLA-A, HMGCS2, HMGN5, HMX1, HNF4G, HOMER2, HOXB7, HOXC12, HPGD, HS2ST1, HS3ST1, HS3ST4, HSPA2, HSPG2, HTATIP2, HTR2C, ID2, IFIT5, IGFBP5, IGSF21, INF2, IRX4, ISL1, ITGA5, ITPR2, ITPRIPL2, JAM3, KCND2, KCND3, KCNJ3, KCNK1, KCNMA1, KCNMB4, KCNQ2, KCNU1, KCTD8, KDM5D, KHDRBS2, KIAA0319, KIF5A, KIRREL1, KLHDC9, KLHL1, KLK2, KREMEN2, KRT6C, LAMB1, LDHD, LDLRAD4, LEF1, LGR4, LHFPL6, LINGO3, LOXL1, LPCAT4, LPL, LRAT, LRG1, LRRN1, LTBP1, LUZP2, LYPD6, LYPD6B, MAF, MAFB, MAGEA1, MAGEA10, MAGEC1, MAGEC2, MAN1A1, MAOA, MAP2, MAPK8IP2, MAPRE2, MARK1, MATK, MBOAT1, MBP, MCCC2, MCUB, MECOM, MEST, MET, MLLT3, MME, MORN3, MOXD1, MPC2, MRGPRF, MSI1, MSN, MYBPC1, MYL9, MZB1, NAA11, NBL1, NDRG1, NECTIN3, NECTIN4, NFASC, NIBAN1, NKX2-1, NOSTRIN, NOTCH3, NPPC, NPR3, NR3C1, NR3C2, NRGN, NRXN3, NUDT11, NUDT8, NUP93, NXF2, NXF2B, OAT, OBSL1, OLIG2, OPHN1, OPRK1, P2RX5, PAGE1, PAK5, PAM, PANX2, PARM1, PARP10, PARVA, PBX3, PCDH17, PCDH20, PCDHB10, PCDHB11, PCDHB12, PCDHB13, PCDHB14, PCDHB16, PCDHB2, PCDHB5, PCDHB7, PCDHB8, PDGFD, PDGFRL, PEG10, PEX2, PGCKA1, PGM1, PHLDA1, PHLDA2, PHLDB2, PIP, PKIA, PLA1A, PLA2G4A, PLA2G4F, PLEKHA4, PLGLB1, PLGLB2, PLGRKT, PLOD2, PLPP1, PLPP2, PLPPR1, PLS1, PMAIP1, PNLIP, POU3F2, PPP1R14C, PRB3, PRDM13, PRKAA2, PRKACB, PRKCH, PRKG1, PROB1, PRPH, PRR15, PRR16, PRX, PTCRA, PTK7, PXDN, QSOX1, RAB36, RADX, RALYL, RASAL2, RBM11, RBMS1, RCAN3, RDH12, REEP1, RERG, RFX6, RGL3, RGS11, RGS2, RIMS1, RIMS3, RND3, RNF145, RRM1, RSPO4, S100A16, S100P, SAGE1, SALL1, SALL2, SAMD12, SAMD13, SCD5, SCNN1D, SCRN1, SDC1, SDR16C5, SEMA3G, SEMA6A, SERPIND1, SGCE, SH3BGRL, SH3GL2, SH3GLB1, SHISA2, SLC13A3, SLC1A1, SLC1A4, SLC26A3, SLC2A3, SLC35D1, SLC35F5, SLC38A4, SLC39A8, SLC43A1, SLC4A4, SLC52A3, SLC68A1, SLC7A8, SLC9A9, SLFN13, SLPI, SMARCD3, SMCO4, SMO, SNAI2, SNCG, SNTB1, SNUPN, SOCS2, SOD3, SORBS2, SORL1, SOX18, SP6, SPATA18, SPATA31H1, SPON2, SPRED1, SPRY1, SPSB1, SPTLC3, SQOR, SRPX, ST6GALNAC1, STAC, STK39, STOM, SULT4A1, SUSD1, TBL1Y, TBX20, TCEA3, TENM1, TENM2, TEX15, TFPI, TGFBR3L, THRSP, THSD7B, TLCD4, TLL1, TM4SF1, TMEFF2, TMSB10, TMTC1, TNC, TNFSF10, TNFSF15, TNRC18, TNS4, TOX3, TPBG, TPM2, TRIB2, TRIM47, TRIM49D1, TRPC1, TRPM4, TRPM8, TSPAN2, TSPAN7, TSPOAP1, TXLNB, UGT2B10, UGT2B11, UGT2B28, UGT2B7, ULBP3, UNC5A, USP9Y, VANGL2, VCX, VCX2, VCX3A, VCX3B, VCY, VCY1B, VGF, VWDE, WDR72, WLS, WNT5A, WNT7B, YBX2, ZC3H12A, ZC4H2, ZCCHC12, ZFP36L1, ZFP69, ZFY, ZIC3, ZIK1, ZNF208, ZNF22, ZNF253, ZNF257, ZNF300, ZNF354C, ZNF43, ZNF501, ZNF502, ZNF560, ZNF594, ZNF597, ZNF629, ZNF66, ZNF676, ZNF703, ZNF711, ZNF727, ZNF728, ZNF729, ZNF737, ZNF827, ZNF835, ZNF85, ZNF91, ZNF93, ZPLD1

Column: 41598_2021_85812_MOESM13_ESM.xlsx-S24_42F_vs_16D_DE-Ensembl_ID
Caption: 16DCRPC, and identified genes that are upregulated or downregulated for these comparisons (Supplementary Tables **20**)  Supplementary Information 13
Genes (871): A2ML1, ABCC4, ABCC5, ABCG1, ACAA2, ACADL, ACOT4, ACRBP, ACSL3, ACSL5, ACSM1, ACSM3, ADAM11, ADAM2, ADAM28, ADAM33, ADAM7, ADAMTS1, ADAP1, ADARB2, ADGRB2, ADGRL2, ADGRL3, ADIRF, ADORA1, ADRA2C, AFF3, AGPAT2, AHNAK, AHNAK2, AHSG, AIDA, AKAP12, AKR1D1, ALDH6A1, ALPK2, AMIGO1, AMIGO2, AMOTL2, AMTN, AMY1C, AMY2A, ANK3, ANKRD10, ANKRD29, ANO9, ANTXR1, APLN, APLP1, APOBEC3B, APOF, AQP3, AR, ARAP3, ARHGAP28, ARHGAP31, ARHGEF17, ARHGEF25, ARID5B, ASAP2, ASAP3, ASB11, ASCL2, ASPHD2, ASRGL1, ATP11A, ATP12A, ATP1A3, ATP1B1, ATP1B2, ATP2A3, ATP2B1, ATP6AP2, ATP8A2, AZGP1, B4GALNT1, B4GAT1, BAMBI, BARX1, BCAM, BCAP31, BCHE, BCORL1, BDKRB2, BEND4, BEX1, BHLHA15, BICD2, BMERB1, BMP2, BMP8A, BMP8B, BMPR1B, BOK, BRDT, BRINP2, BRSK1, C1QL1, C1QL4, C1R, C1orf116, C1orf21, C2orf72, C3, C3orf70, CA9, CAB39L, CADM2, CAMK2N1, CAPN9, CARD6, CAVIN1, CBLC, CBLN2, CCDC141, CCDC152, CCDC28B, CCDC80, CCDC85A, CCN2, CCN3, CCNJ, CCNL2, CCNO, CD200, CD40, CD70, CDC42EP3, CDH19, CDH2, CDH24, CDK18, CDK6, CEBPD, CEND1, CEP295NL, CERCAM, CERK, CHORDC1, CHRD, CHRM3, CHRNA2, CHST10, CHST13, CHST15, CHST2, CHSY3, CIB2, CIMAP3, CLCNKA, CLDN4, CLEC3B, CLGN, CLSTN3, CMBL, CNIH2, CNTN1, CNTN5, COL12A1, COL1A1, COL2A1, COL4A6, COL5A1, COL6A1, COL6A2, COLEC12, COX7B2, CPT1C, CRABP2, CRAT, CSF1, CT45A5, CTAG1B, CTAG2, CTNNA2, CTNND2, CTSB, CTSF, CTSH, CTXN3, CUX2, CXCL13, CYBRD1, CYFIP2, CYP11A1, CYP1A1, CYP26B1, CYP2C9, CYP4B1, CYP7A1, DCAF6, DDC, DDOST, DDX3Y, DEGS2, DENND1B, DEPTOR, DHRS3, DHRS7, DIPK1A, DIPK2A, DKK3, DLG4, DLL1, DMBX1, DMKN, DNAJC15, DNAJC6, DNASE2, DNASE2B, DPP10, DPP4, DPYSL2, DPYSL3, DSC1, DSC2, DTX3, DUSP4, DUSP5, DUSP8, DYNLT2B, EAF2, ECHDC1, EDN2, EFNA3, EFNA4-EFNA3, EFNA5, EFNB1, EFNB3, EGFL7, EGLN3, EHBP1L1, EIF1AY, EIF4A2, ELF3, ELF4, ELFN2, ELL2, ELOVL2, ELOVL5, ELOVL7, EMILIN3, EN1, ENDOD1, ENHO, ENO2, EPHA2, EPHA3, EPHA6, EPHA7, ERBB2, ERFE, ERO1B, ETNK2, EYA2, EYA4, F5, FADS6, FAM110C, FAM131C, FAM135B, FAM20C, FAM47E-STBD1, FBLN1, FBLN2, FBXL17, FBXO2, FBXO44, FBXO6, FCGRT, FFAR2, FGF18, FGFR3, FHDC1, FJX1, FKBP1A, FKBP1C, FKBP5, FLOT2, FLRT2, FMR1NB, FN1, FNDC5, FOXD3, FOXG1, FRAS1, FSD1, FXYD5, FYRD1, FZD2, FZD6, GABBR1, GABRA3, GABRE, GALC, GALK1, GALM, GALNT13, GALNT14, GALNT16, GALNT17, GALNT6, GASK1B, GBGT1, GC, GDF15, GDPD1, GGCT, GGT7, GJB6, GJC1, GLB1L2, GLDC, GLI3, GLT1D1, GLUD2, GLYATL2, GMNC, GNAI1, GNB4, GNMT, GOLGA8A, GOLGA8B, GOLIM4, GPC3, GPC4, GPR137B, GPR173, GPR19, GPX2, GRAMD1A, GRB10, GREB1, GRIN2C, GSTM2, GUCY1A1, GULP1, H2AC13, H2AC25, H2AJ, HEBP2, HERC3, HERC5, HERC6, HES6, HES7, HGD, HLA-A, HLA-B, HLA-DPB1, HLA-DQB1, HLA-DRA, HLA-DRB1, HLA-E, HMGCS2, HMGN5, HMX1, HOMER2, HOXC12, HOXC13, HPCAL4, HPSE, HRH2, HS6ST2, HTATIP2, HTR6, HTR7, HTRA1, ICAM5, ID4, IFI27L2, IGF1R, IGFBP3, IGFBP5, IGSF21, IGSF3, IKZF1, INHA, INHBA, INPP4B, INPP5J, IQGAP1, IQGAP2, IRF1, IRF7, IRX5, ITGA3, ITGB4, ITPRIPL2, KCND2, KCNH3, KCNJ12, KCNJ3, KCNJ4, KCNK1, KCNK5, KCNK6, KCNMA1, KCNN1, KCNN2, KCNQ1, KCNU1, KDELR3, KDM5D, KHK, KIAA0319, KIF5A, KIRREL1, KIRREL2, KL, KLF5, KLHDC9, KLRG2, KRT14, KRT6A, KRT6B, KRT6C, LAMB1, LAPTM4A, LAPTM4B, LBR, LDAF1, LDHB, LDHD, LDOC1, LFNG, LGALS8, LGI3, LIN7A, LINGO3, LMO4, LONRF1, LONRF3, LPAR3, LPCAT4, LPIN3, LPL, LRIG1, LRP1, LRP4, LRRC8E, LRRN1, LRRN2, LRRTM4, LTBP1, LTBP3, LY6H, LYPD6, LYPD6B, MAB21L4, MAF, MAGEA1, MAGEA10, MAGEA9, MAGED4, MAGED4B, MAN1A2, MAP9, MAPRE3, MARK1, MATN2, MBOAT1, MCUB, MDK, MECOM, MERTK, MEST, MET, MFSD6, MFSD6L, MGAT3, MICA, MICB, MLXIPL, MMD, MME, MOGAT2, MOXD1, MPC2, MRC2, MRGPRF, MSN, MST1, MT1X, MT2A, MT3, MUC1, MUC3A, MZB1, NAA11, NCAM2, NDRG1, NECAB2, NECTIN3, NFASC, NHS, NIPSNAP3A, NKD2, NKX2-1, NKX3-1, NME7, NNMT, NOTCH3, NOVA2, NPB, NPC1, NPR1, NPR2, NPTXR, NPY1R, NR3C2, NRGN, NRP1, NRXN3, NTF3, NUDT11, NUDT8, NUP93, OAF, OBSL1, OLFM2, OPRK1, ORAI3, OTOP3, OTUD3, OVOL1, P2RX5, P2RY2, PABPC1L, PACC1, PAGE1, PALD1, PAM, PANX2, PARP10, PAX1, PAX7, PCDH17, PCDH7, PCDHB11, PCDHB13, PCDHB2, PCDHB5, PCDHB6, PCDHB7, PCDHB8, PCOLCE, PCOLCE2, PDE7B, PDGFD, PDLIM5, PDZD4, PEG10, PGC, PGGHG, PGM1, PHTF1, PIANP, PIEZO2, PIGZ, PINK1, PIP, PKIG, PKN3, PKP1, PLA2G2A, PLA2G4E, PLAAT1, PLCH1, PLD2, PLEKHA4, PLEKHG5, PLLP, PLP2, PLPP1, PLPP4, PLPPR1, PLPPR3, PLS1, PLXDC2, PLXNA3, PLXNB3, PMEPA1, PMP22, PNLIP, PNMA3, PNMA6A, POGLUT2, PORCN, POU2AF2, PPFIBP1, PPFIBP2, PPM1K, PRAME, PREX1, PRKACB, PRKCH, PROB1, PROCR, PROM2, PRR36, PRSS22, PRUNE2, PRX, PTCRA, PTGDS, PTGFR, PTK7, PTPN21, PTPRM, PTPRU, PTPRZ1, RAB39B, RAB3B, RAD21L1, RADX, RALYL, RANGRF, RAP2B, RARB, RASL11A, RASSF3, RBP5, RBP7, RCOR2, RCSD1, REEP1, REEP2, RGL3, RGS11, RGS19, RGS2, RHOB, RHOU, RHPN1, RIMS4, RND3, ROR2, RORB, RPP25, RSPO4, RSRP1, RTN4RL1, S100A14, S100A16, S1PR5, SAGE1, SALL1, SAMD13, SASH1, SCAMP5, SCARF2, SCD5, SCN4B, SCNN1D, SCRN1, SDC1, SDC2, SDC4, SDCBP2, SDR16C5, SEL1L3, SELENON, SELENOP, SELENOV, SEMA3F, SEMA6B, SERPINH1, SERPINI1, SFTPA2, SGCE, SH2D2A, SH3GL2, SIPA1L2, SKAP1, SLC15A2, SLC16A14, SLC16A2, SLC18B1, SLC1A4, SLC22A17, SLC25A29, SLC25A35, SLC26A3, SLC2A3, SLC2A6, SLC30A3, SLC35D1, SLC38A4, SLC43A1, SLC44A1, SLC45A3, SLC4A11, SLC4A3, SLC4A8, SLC5A1, SLC5A8, SLC67A1, SLC7A8, SLC9A1, SLC9D1, SLFN13, SLIT3, SLPI, SMARCA1, SMARCD3, SMCO4, SMO, SMOC2, SNAI2, SNCG, SNUPN, SOCS2, SOD3, SORBS2, SORD, SORL1, SPACA4, SPDYE2, SPDYE2B, SPEG, SPINK2, SPON2, SRPK3, SRPX, ST6GALNAC1, ST6GALNAC4, ST7, ST8SIA4, STAC, STARD4, STBD1, STC1, STEAP1, STEAP2, STK39, STOM, STXBP1, STXBP5, SULT4A1, SUSD1, SUSD4, SWAP70, SYT13, SYT17, SYT4, SYTL2, TAFA5, TAOK3, TBC1D1, TBL1Y, TBX15, TBX20, TCEAL2, TENM1, TENM2, TESK2, TFF3, TFPI, TFR2, TGFA, TGM2, THBD, THPO, THRB, THRSP, TIMP2, TIMP3, TLCD4, TLL1, TM4SF1, TMCC2, TMEFF2, TMEM100, TMEM121, TMEM164, TMEM38B, TMEM59L, TMEM74B, TMSB4X, TMTC2, TNC, TNFAIP2, TNFRSF10D, TNFRSF12A, TNFRSF18, TNFRSF25, TNFSF10, TNFSF15, TNRC18, TNS1, TNS4, TOX3, TP53I11, TPBG, TPD52L1, TPM2, TRIB2, TRIM36, TRIM45, TRIM49D1, TRPC1, TRPM8, TSHZ3, TSKU, TSPAN15, TSPAN2, TSPAN7, TSPOAP1, TTR, TTYH2, TUBA3D, TWIST1, TXLNB, UAP1, UBE2L6, UBTD1, UGT2B10, UGT2B11, UGT2B28, UGT8, ULBP1, ULBP2, UNC13C, USH1C, USP9Y, UTRN, VANGL2, VCX, VCX2, VCY, VCY1B, VGF, VIM, VPS37D, VSIG8, VSTM5, VTCN1, WDR72, WLS, WNT5A, WSCD1, YBX2, ZBTB10, ZBTB16, ZBTB47, ZFP36L1, ZFP92, ZFY, ZIK1, ZMAT1, ZNF253, ZNF257, ZNF385B, ZNF501, ZNF544, ZNF560, ZNF594, ZNF608, ZNF629, ZNF655, ZNF703, ZNF711, ZNF726, ZNF728, ZNF737, ZNF772, ZNF835, ZNF844, ZNF85, ZNF91
